Paper: PMC2797297
Gene lists read by software from the paper's tables and supplementary files (Rummagene). Names were converted to human gene symbols, whatever the organism studied; row order is not kept.

Column: pone.0008491.s001.xls-Sheet1-Unnamed_0
Caption: the one hundred genes with the highest correlation to the seed profile were returned (**Table S1**)  Representative genes are listed in rank order of mean similarity to the human cartilage-selective seeding profile identified in Figure 1 and represented in Column 1. Column 6 identifies genes, labeled with an X, which can result in skeletal abnormalities in humans [32]. Column 7 identifies associated mouse phenotypes summarized from Mouse Genome Database [33] (“N/A” indicates targeted model not available; “-” targeted mouse model has no skeletal phenotype yet). Column 8 indicates genes that were similarly identified in the mouse from Affy 430 2.0 whole genome array data as being in the top 100 cartilage selective genes. Column 8 indicates genes which are previously identified in Funari et al., 2007 et. al. as cartilage-selective. Column 9 indicates genes identified in Funari et al., 2007 as enriched in cartilage using data from the U133 2.0 platform and the first 200 ranked genes with a false discovery rate of zero using Significance of Microarray (SAM) analysis.(0.04 MB XLS)  Click here for additional data file
Genes (13): MATN4, ACAN, MATN1, MMP13, COL11A2, ITGA10, NGF, CSPG4, HAPLN1, CNMD, EDIL3, NOS2, LIF

Column: pone.0008491.s001.xls-Sheet1-Unnamed_4
Genes (59): TRPV4, BMP6, AGPAT4, MIA, BMP2, ZNF385D, ICAM1, ACVR1, COL27A1, UCMA, COL9A3, NGF, MATN1, FOXN3, COL2A1, CSPG4, TWSG1, CILP2, MMP13, IRAK2, EDIL3, COL14A1, INHBA, SDK2, FZD9, SCUBE3, MAST4, TIAM2, CLMP, MMP3, COL11A1, SEC24D, CNMD, NRP2, ACAN, ZNF385C, PDE10A, COL16A1, COL9A1, CHADL, COL9A2, EPYC, MATN4, WWP2, COMP, NOS2, FNDC3B, SLC39A14, IL11, COL11A2, MATN3, SUSD5, SYNJ2, LIF, ITGA10, ABTB2, PDLIM4, HAPLN1, OSMR
